Paper: PMC4748849
Gene lists read by software from the paper's tables and supplementary files (Rummagene). Names were converted to human gene symbols, whatever the organism studied; row order is not kept.

Column: v1.xml-Table_4-GeneSymbol_s
Genes (39): COL12A1 LRRC40 OR4Q3 GGA2 H3C8 MAPK15 PRDM2 MEIS2 MAFF FBXW8 NRSN1 TAOK2 IGFBP5 UBE3C IFT54 ZBTB39 ZNF14 SLC12A7 NCAN IGSF21 ANKFY1 ANPEP VWA3A USP7 ASTN2 YJEFN3 PCDHGC5 PSMB2 GPNMB CALHM1 TMSB15A EOMES RALGPS1 ATP5F1D KCNT2 METTL13 ASAP1 LAMA2 OR8S1
